Source: Rummagene, which extracts columns of genes from supplementary tables. Genes are given as human symbols even where the study used another organism, and not in the table's order.

Genes (872): A2M, AARS1, ABI3BP, ACAN, ACAT2, ACLY, ACTA1, ACTB, ACTG1, ACTN1, ACTN2, ACTN3, ACTN4, ACTR1A, ACTR1B, ACTR2, ACTR3, ACY1, ADAM9, ADAMTS1, ADAMTS7, ADAMTSL1, ADSL, AGA, AGL, AGT, AHCY, AHNAK, AK1, AKAP12, AKR1A1, ALAD, ALB, ALCAM, ALDH1A1, ALDH1A3, ALDH9A1, ALDOA, ALDOB, ALDOC, ALPL, ANGPTL2, ANGPTL7, ANPEP, ANXA1, ANXA5, ANXA6, AOX1, APEH, APEX1, APLP2, APMAP, APOB, APOC3, APOD, APOE, APOM, APP, ARF4, ARG1, ARHGAP1, ARHGDIA, ARHGEF18, ARL6IP5, ARPC1A, ARPC1B, ARPC2, ARPC3, ARPC4, ARPC5, ARSA, ASAH1, ASL, ASS1, ATIC, ATP5F1A, ATP5F1B, ATP6V1A, ATRN, AXL, AZGP1, B2M, B4GALT5, BAG2, BAG3, BASP1, BCAM, BCAT1, BGN, BIN1, BLMH, BMP1, BST1, BTD, C1QBP, C1QTNF3, C1QTNF5, C1R, C1S, C2, C3, CABP7, CACNA2D1, CACYBP, CAD, CALML5, CALR, CALU, CAMK2D, CAND1, CANX, CAP1, CAP2, CAPG, CAPN1, CAPN2, CAPNS1, CAPRIN1, CAPZA1, CAPZA2, CAPZB, CARM1, CARNS1, CARS1, CASP14, CASP3, CASQ2, CAST, CAT, CBS, CC2D1A, CCDC33, CCDC80, CCT2, CCT3, CCT4, CCT5, CCT6A, CCT7, CCT8, CD109, CD248, CD276, CD44, CD63, CD81, CD99, CDH13, CDH15, CDH2, CDSN, CEMIP, CES1, CFB, CFH, CFL1, CFL2, CHI3L1, CKB, CKM, CKMT2, CLEC11A, CLEC3B, CLIC1, CLIC4, CLSTN1, CLSTN2, CLTB, CLTC, CLU, CNDP2, CNTN1, COL11A1, COL12A1, COL14A1, COL15A1, COL1A1, COL1A2, COL2A1, COL3A1, COL4A1, COL4A2, COL5A1, COL5A2, COL5A3, COL6A1, COL6A2, COL6A3, COL8A1, COMP, COPB1, COPB2, COPS3, COPS5, COPS9, CORO1C, CORO6, COTL1, CPE, CPQ, CRIM1, CRIP2, CRYAB, CRYZ, CS, CSF1, CSPG4, CST3, CST4, CSTA, CTHRC1, CTSB, CTSC, CTSD, CTSH, CUTA, CYRIB, DAG1, DARS1, DBN1, DCD, DCLK1, DCN, DCTN1, DCTN2, DDB1, DES, DKK3, DLD, DLST, DMBT1, DMPK, DNAJB11, DNPEP, DPP3, DPP4, DPP7, DPYSL2, DSC1, DSG1, DSP, DST, DYNC1H1, DYNC1I2, DYNLL1, ECH1, ECM1, EEA1, EEF1A2, EEF1B2, EEF1D, EEF1G, EEF2, EEF2K, EFEMP1, EFEMP2, EHBP1L1, EHD1, EHD2, EIF2S1, EIF3I, EIF3L, EIF3M, EIF4A1, EIF4A2, EIF5A, EMILIN1, ENO1, ENO2, ENO3, ENPP2, EPDR1, EPRS1, ERAP1, ESD, EXT1, EXT2, EZR, F10, F13A1, F9, FABP3, FABP5, FAH, FAP, FARSA, FASN, FAT1, FBLN1, FBLN2, FBLN5, FBN1, FBN2, FDPS, FERMT2, FGA, FH, FHL1, FKBP10, FKBP1A, FKBP4, FKBP9, FLG, FLG2, FLNA, FLNB, FLNC, FMOD, FN1, FRAS1, FSCN1, FSTL1, FUCA2, G6PD, GAA, GALNS, GALNT5, GANAB, GAPDH, GART, GAS2L2, GAS6, GBA1, GBE1, GCLC, GDF15, GDI1, GDI2, GFUS, GGH, GGT5, GLO1, GLOD4, GNPDA1, GNPDA2, GNS, GOLM1, GOT1, GOT2, GPC1, GPI, GPNMB, GRN, GSN, GSR, GSS, GSTM3, GSTO1, GSTP1, GYG1, H4C1, H6PD, HARS1, HBA1, HDDC2, HEBP2, HEXA, HEXB, HINT1, HK1, HMCN1, HNRNPA1, HNRNPA2B1, HNRNPH3, HNRNPK, HPRT1, HRNR, HSP90AA1, HSP90AB1, HSPA4, HSPA5, HSPA8, HSPA9, HSPB1, HSPB2, HSPB3, HSPB6, HSPD1, HSPE1, HSPG2, HSPH1, HTRA1, HYOU1, IAH1, IARS1, ICOSLG, IDH1, IDS, IGF2, IGF2R, IGFBP2, IGFBP3, IGFBP4, IGFBP6, IGFBP7, IL1RAP, IL6ST, ILF2, ILK, INF2, IPO5, IQGAP1, IRGQ, ISLR, ISOC1, ITGAV, ITGB1, ITGBL1, ITM2B, JAG1, JCHAIN, JPT1, JUP, KARS1, KCTD12, KIF20B, KIF5B, KLC1, KLHL40, KLHL41, KLKB1, KPNB1, KPRP, KRT1, KRT10, KRT14, KRT16, KRT17, KRT19, KRT2, KRT4, KRT5, KRT6A, KRT6B, KRT78, KRT80, KRT85, KRT9, KTN1, L1CAM, LAMA1, LAMA2, LAMA4, LAMA5, LAMB1, LAMB2, LAMC1, LAMP1, LAMP2, LAP3, LARS1, LASP1, LCAT, LDB3, LDHA, LDHB, LDLR, LGALS1, LGALS3, LGALS3BP, LGALS7, LGMN, LMNA, LMNB1, LNPEP, LOX, LOXL2, LRP1, LRPAP1, LSM3, LTBP1, LTBP2, LTF, LUM, LYZ, MACF1, MAMDC2, MAN2A1, MAN2B1, MAN2B2, MANBA, MAP1A, MAP1B, MAP4, MAPK1, MAPK1IP1L, MAPK3, MAPRE3, MARCKS, MASP1, MAT2A, MAT2B, MCAM, MCTP2, MDH1, MDH2, ME1, MEGF10, MEGF8, MFAP5, MFGE8, MGP, MICAL1, MIF, MMP11, MMP2, MRC2, MSN, MSTN, MTAP, MTPN, MUSTN1, MVP, MXRA5, MYBPC1, MYBPH, MYH2, MYH3, MYH7, MYH8, MYH9, MYL4, MYL6, MYL6B, NACA, NAGLU, NAMPT, NAP1L1, NAP1L4, NARS1, NCAM1, NEO1, NES, NEXN, NIBAN2, NID1, NID2, NIF3L1, NIPSNAP3A, NKX2-6, NME1, NNMT, NPEPL1, NPEPPS, NPM1, NPTX2, NQO1, NR1D2, NRCAM, NRP1, NUCB1, NUCLEOLIN, NUDT5, NUTF2, OBSCN, OBSL1, OGA, OGDH, OLA1, OLFML2B, OLFML3, OTUB1, P3H1, P4HA2, P4HB, PABPC4, PAICS, PAPPA, PAPPA2, PARK7, PARVA, PARVB, PCBD1, PCBP1, PCDHGB5, PCDHGC3, PCMT1, PCOLCE, PDCD6, PDCD6IP, PDGFRB, PDIA3, PDLIM3, PDXK, PEA15, PEBP1, PEPD, PFAS, PFKL, PFKM, PFN1, PGAM1, PGAM2, PGD, PGK1, PGM1, PGM3, PI16, PIGR, PIP, PKM, PKP1, PLAT, PLBD2, PLEC, PLIN3, PLOD1, PLOD2, PLOD3, PLS3, PLTP, PLXDC2, PLXNB2, PNP, POLR3B, POSTN, PPIA, PPM1F, PPME1, PPP2R1A, PRCP, PRDX1, PRDX2, PRDX3, PRDX4, PRDX6, PREP, PREPL, PRKCSH, PROCR, PROS1, PRSS23, PRSS3, PRUNE2, PSAP, PSAT1, PSMA1, PSMA2, PSMA3, PSMA4, PSMA5, PSMA6, PSMA7, PSMB1, PSMB2, PSMB3, PSMB4, PSMB5, PSMB6, PSMB7, PSMC1, PSMC2, PSMC3, PSMC4, PSMC5, PSMC6, PSMD1, PSMD11, PSMD12, PSMD13, PSMD14, PSMD2, PSMD3, PSMD5, PSME2, PTGDS, PTGFRN, PTK7, PTPRG, PTPRK, PTPRM, PTPRS, PTX3, PVR, PXDN, PYGL, QPRT, QSOX1, RAB7A, RACK1, RAD23B, RAN, RARRES2, RARS1, RBP4, RCN1, RCN3, RDX, REXO2, RNH1, RPL10A, RPL11, RPL12, RPL13, RPL23, RPL29, RPLP1, RPLP2, RPS11, RPS14, RPS15A, RPS16, RPS17, RPS18, RPS2, RPS20, RPS3, RPS4X, RPS5, RPSA, RRBP1, RSU1, RTN4, RUNDC3A, RUVBL2, S100A1, S100A11, S100A13, S100A14, S100A16, S100A4, S100A6, S100A8, S100A9, SBSN, SCRN1, SCUBE3, SDC2, SDC4, SDCBP, SDF4, SEC13, SEC23A, SEC24C, SEC31A, SEMA7A, SEPHS1, SERPINA3, SERPINB12, SERPINB6, SERPINE1, SERPINE2, SERPINF1, SERPING1, SERPINH1, SETD7, SFN, SFRP4, SGSH, SH3BGRL3, SIAE, SKOR2, SLC3A2, SLURP1, SMR3B, SND1, SOD1, SOD2, SOD3, SORD, SORT1, SP7, SPARC, SPOCK1, SPTAN1, SPTBN1, SRGN, SRPX2, SSBP1, SSC5D, ST8SIA2, STAT1, STC2, STIP1, STMN1, STMN2, STRAP, SVEP1, SYNC, SYNCRIP, SYNPO2, TAGLN, TAGLN2, TALDO1, TARS1, TBCB, TCP1, TFG, TFRC, TGFB2, TGFBI, TGM3, TGOLN2, THBS1, THBS2, THBS3, THBS4, THOP1, TIMP1, TIMP2, TKT, TLN1, TMEM132A, TMSB10, TMSB4X, TNFAIP6, TNNC1, TNNC2, TNNI1, TNXB, TOLLIP, TOM1, TP53I3, TPD52L2, TPI1, TPM1, TPM2, TPM3, TPM4, TPP1, TPT1, TRIM28, TRIM55, TRIM72, TSN, TSNAX, TTN, TUBA4A, TUBB, TUBB1, TUBB3, TUBB4B, TUBB6, TUBB8, TXN, TXNDC5, TXNRD1, UBA1, UBE2NL, UGGT1, UGP2, UNC45B, USP14, USP5, VARS1, VASN, VAT1, VBP1, VCAM1, VCAN, VCL, VCP, VIM, VNN1, VNN2, VPS35, VTA1, WARS1, WDR1, XIRP1, XPNPEP1, XRCC5, XRCC6, YBX1, YWHAB, YWHAE, YWHAG, YWHAH, YWHAQ, YWHAZ, ZNF777, ZYX
Column: Table2.xlsx-A_EXO_identifications-Gene_names
Caption: Click here for additional data file

Genes (72): A2M, AARS1, AHNAK, ALCAM, APEH, APOE, ATP5F1B, BAG2, BLMH, BMP1, CAP1, CD109, CLSTN1, CNDP2, COL4A1, COL6A1, CSF1, DES, ECH1, EEF2, EPRS1, EXT1, EZR, F13A1, FLNA, FLNC, GANAB, GSN, GSTO1, HARS1, HNRNPK, HSPA9, IGFBP7, IQGAP1, ITGBL1, KCTD12, LGALS3, LOXL2, MAP1A, MAP4, MEGF10, MYL6B, NAGLU, NCAM1, NIBAN2, OGDH, PAPPA, PLEC, PLOD2, PLOD3, PRDX1, PSME2, PTK7, PVR, RNH1, RPS15A, SDF4, SEMA7A, SERPING1, SND1, SPARC, SYNPO2, TBXT, TFRC, TGFBI, TPT1, UGGT1, VCL, VNN2, WARS1, WDR1, ZYX
Column: Table2.xlsx-B_EXO_differences-Gene_names
Caption: Click here for additional data file

Genes (1803): A2M, AARS1, AASS, ABAT, ABCB8, ABCD1, ABCD3, ABCE1, ABCF1, ABHD11, ABHD16A, ABI1, ABI3BP, ABLIM3, ABRAXAS2, ACAA1, ACAA2, ACAD9, ACADM, ACADS, ACADSB, ACADVL, ACAN, ACAT1, ACBD3, ACBD5, ACIN1, ACLY, ACO1, ACO2, ACOT11, ACOT7, ACOT9, ACOX1, ACOX3, ACSF2, ACSL1, ACSL3, ACSL4, ACTA1, ACTB, ACTBL2, ACTC1, ACTG1, ACTN1, ACTN2, ACTN4, ACTR1A, ACTR1B, ACTR2, ACTR3, ADAM10, ADAMTS2, ADAMTSL4, ADD1, ADH5, ADK, ADPRHL1, ADRM1, ADSL, AEBP1, AFG3L2, AGK, AGL, AGPAT5, AGPS, AGRN, AHCY, AHNAK, AHNAK2, AHSA1, AIFM1, AIMP1, AIMP2, AK1, AK2, AK3, AK4, AKR1A1, AKR1B1, AKR1C2, AKR1C3, AKR1D1, AKR7A2, AKT1S1, ALB, ALDH18A1, ALDH1A1, ALDH1B1, ALDH3A2, ALDH3B1, ALDH4A1, ALDH6A1, ALDH7A1, ALDH9A1, ALDOA, ALDOC, ALPL, ANGPTL2, ANKRD2, ANKS1A, ANP32B, ANPEP, ANTXR1, ANTXR2, ANXA1, ANXA11, ANXA4, ANXA5, ANXA6, ANXA7, AP1B1, AP1G1, AP2A1, AP2B1, AP2M1, AP2S1, AP3D1, AP3S1, APEH, APEX1, APLP2, APMAP, APOB, APOC3, APOE, APOM, APOO, APOOL, APP, APRT, ARCN1, ARF4, ARF5, ARHGAP1, ARHGEF18, ARHGEF2, ARHGEF6, ARHGEF7, ARL6IP5, ARL8B, ARMC9, ARMCX2, ARMCX3, ARPC1A, ARPC1B, ARPC2, ARPC3, ARPC4, ARPC5, ARPP21, ASAH1, ASMTL, ASNS, ASPH, ASS1, ATAD3A, ATAD3B, ATG3, ATG4B, ATIC, ATL3, ATP13A1, ATP1A1, ATP1A2, ATP1B1, ATP1B3, ATP1B4, ATP2A1, ATP2A2, ATP2A3, ATP2B1, ATP5F1A, ATP5F1B, ATP5F1C, ATP5F1D, ATP5ME, ATP5MF, ATP5MG, ATP5MK, ATP5PB, ATP5PD, ATP5PF, ATP5PO, ATP6AP2, ATP6V0A1, ATP6V0D1, ATP6V1A, ATP6V1H, ATR, ATXN10, AUP1, AXL, B3GAT3, B4GALT1, B4GALT5, BABAM2, BAG2, BAG3, BAG6, BAIAP2, BANF1, BASP1, BAX, BCAP29, BCAP31, BCKDK, BCL2L13, BCLAF1, BGN, BICD2, BIN1, BLVRB, BMP1, BPHL, BPNT2, BSG, BTF3, BTF3L4, BZW1, C16orf96, C1QBP, C1R, C1S, C3, C8orf82, CACNA2D1, CACNG1, CACNG6, CACYBP, CAD, CALCOCO1, CALD1, CALR, CALU, CAMK2D, CAMK2G, CAND1, CANX, CAP1, CAP2, CAPN1, CAPN2, CAPNS1, CAPRIN1, CAPZA1, CAPZA2, CAPZB, CARS1, CASP3, CASQ2, CAT, CAV1, CAVIN1, CAVIN2, CAVIN4, CBR1, CBX3, CCAR2, CCDC22, CCDC47, CCDC80, CCDC9B, CCT2, CCT3, CCT4, CCT5, CCT6A, CCT6B, CCT7, CCT8, CD276, CD36, CD44, CD55, CD59, CD63, CD81, CD82, CD99, CDC37, CDC42, CDH13, CDH15, CDK18, CDO1, CDS2, CENPF, CENPU, CEP170, CES4A, CFL1, CFL2, CHCHD3, CHID1, CHMP3, CHMP4B, CHP1, CISD1, CISD2, CKAP4, CKAP5, CKB, CKM, CKMT2, CLCC1, CLEC11A, CLIC1, CLIC4, CLINT1, CLNS1A, CLPP, CLPTM1, CLPX, CLSTN2, CLTB, CLTC, CLU, CMPK1, CNDP2, CNN2, CNN3, CNP, CNPY2, COA3, COASY, COG3, COL11A1, COL12A1, COL14A1, COL15A1, COL18A1, COL1A1, COL1A2, COL3A1, COL4A1, COL4A2, COL5A1, COL5A2, COL6A1, COL6A2, COL6A3, COLGALT1, COMMD1, COMP, COMT, COPA, COPB1, COPB2, COPE, COPG1, COPG2, COPS2, COPS3, COPS4, COPS5, COPS6, COPS7A, COPS7B, COPS8, COPS9, COPZ1, COQ5, COQ8A, CORO1B, CORO1C, CORO6, CORO7, COX4I1, COX5A, COX5B, COX6C, CPA5, CPNE1, CPNE3, CPT2, CRAT, CREG1, CRELD1, CRIP2, CRLF1, CRYAB, CS, CSDE1, CSE1L, CSF1, CSNK2B, CTNNA1, CTNNA2, CTNNB1, CTNND1, CTPS1, CTSA, CTSB, CTSD, CTSH, CUL4B, CWC15, CYB5B, CYB5R1, CYB5R3, CYC1, CYP51A1, DAD1, DAG1, DAP3, DARS1, DBN1, DBT, DCAKD, DCD, DCLK1, DCN, DCTN1, DCTN2, DCTN5, DCXR, DDB1, DDOST, DDRGK1, DDX1, DDX17, DDX21, DDX42, DDX5, DDX50, DDX6, DECR1, DEGS1, DEK, DENR, DERL2, DES, DHCR7, DHRS7, DHX15, DHX30, DHX9, DIAPH1, DKC1, DLAT, DLD, DLST, DMAC2L, DMD, DNAJA1, DNAJA2, DNAJB11, DNAJB4, DNAJC11, DNAJC13, DNAJC3, DNM1L, DNM2, DNPEP, DPM1, DPM3, DPP4, DPYSL2, DRAP1, DRG1, DST, DSTN, DYNC1H1, DYNC1I2, DYNC1LI1, DYNC1LI2, DYSF, EARS2, EBF2, ECH1, ECHDC1, ECHS1, ECI1, ECI2, ECM2, ECPAS, ECSIT, EDC4, EEA1, EEF1A2, EEF1B2, EEF1D, EEF1E1, EEF1G, EEF2, EFEMP1, EFTUD2, EHBP1L1, EHD1, EHD2, EIF2AK2, EIF2B3, EIF2B4, EIF2B5, EIF2S1, EIF2S2, EIF3A, EIF3B, EIF3D, EIF3E, EIF3F, EIF3H, EIF3I, EIF3J, EIF3K, EIF3L, EIF3M, EIF4A1, EIF4A2, EIF4A3, EIF4B, EIF4G1, EIF4G2, EIF5, EIF5B, ELAC2, ELAVL1, EMC1, EMC2, EMC3, EMC4, EMC7, EMD, EMILIN1, ENDOD1, ENG, ENO1, ENO3, ENPP4, EPDR1, EPHX1, EPRS1, EPS15, ERGIC1, ERH, ERLIN2, ERP44, ESD, ESYT1, ESYT2, ETF1, ETFA, ETFB, ETFDH, EXOC2, EXOC4, EXOC8, EXOG, EZR, F13A1, F9, FABP3, FADS3, FAF2, FAHD1, FAM120A, FAM3C, FARSA, FARSB, FASN, FASTKD2, FBLN1, FBLN2, FBN1, FDPS, FDXR, FECH, FERMT2, FERMT3, FH, FHL1, FHL2, FIS1, FITM1, FKBP11, FKBP4, FLG2, FLII, FLNA, FLNB, FLNC, FMNL1, FN1, FSCN1, FST, FSTL1, FTH1, FTO, FUBP1, FUNDC2, FXR1, FXYD1, FYCO1, G3BP1, G3BP2, G6PD, GAA, GALNT2, GALNT5, GANAB, GAPDH, GAPVD1, GART, GAS6, GBA1, GBE1, GBF1, GCN1, GDF15, GDI2, GET3, GFM1, GFPT1, GGCX, GGT5, GIGYF2, GIT2, GLB1, GLG1, GLIPR2, GLRX, GLS, GMFB, GMPR, GNAI2, GNAQ, GNAS, GNB1, GNB2, GNB3, GNS, GOLGA2, GOLGA3, GOLIM4, GOLM1, GOLT1B, GOSR2, GOT2, GPC1, GPC2, GPC4, GPC6, GPD2, GPHN, GPI, GPNMB, GPS1, GPX1, GPX8, GREM1, GRHPR, GRN, GRPEL1, GRSF1, GSK3B, GSN, GSTK1, GSTM2, GSTM3, GSTO1, GSTP1, GSTZ1, GTF3C5, GUF1, GUK1, GYG1, GYS1, H1-0, H1-2, H1-5, H2AC21, H3-3A, H3C15, H4C1, HACL2, HADH, HADHA, HADHB, HBA1, HDGF, HDHD5, HDLBP, HEATR3, HECTD1, HECTD3, HEXA, HEXB, HIBADH, HIBCH, HIGD1A, HIGD2A, HINT1, HK1, HLA-A, HLA-C, HM13, HMGA1, HMGB2, HMOX2, HNRNPA0, HNRNPA2B1, HNRNPA3, HNRNPAB, HNRNPC, HNRNPD, HNRNPF, HNRNPH1, HNRNPH2, HNRNPH3, HNRNPK, HNRNPL, HNRNPM, HNRNPR, HNRNPU, HNRNPUL2, HP1BP3, HRC, HRNR, HSD17B10, HSD17B12, HSD17B4, HSDL2, HSP90AA1, HSP90AB1, HSP90B1, HSPA13, HSPA4, HSPA5, HSPA8, HSPA9, HSPB1, HSPB2, HSPB3, HSPB6, HSPB8, HSPD1, HSPE1, HSPG2, HSPH1, HTRA1, HTRA2, HTRA3, HUWE1, HYOU1, IARS1, IARS2, IDH1, IDH2, IDH3A, IDH3B, IDH3G, IER3IP1, IGF2, IGF2R, IGFBP1, IGFBP3, IGFBP5, IGSF8, IKBIP, ILF2, ILF3, ILK, IMMT, IMPDH2, INF2, INPPL1, IPO4, IPO5, IPO7, IPO9, IQGAP1, ISOC2, ITGA3, ITGA5, ITGA6, ITGA7, ITGAV, ITGB1, ITGB1BP2, ITGB2, ITGB5, ITGB6, ITGBL1, ITM2B, IVD, JAM2, JAM3, JPH2, JSRP1, KANK1, KANK2, KARS1, KATNAL2, KCMF1, KCTD12, KHDRBS1, KIF11, KIF13A, KIF13B, KIF5B, KLC1, KLC2, KLHL40, KLHL41, KPNA3, KPNA4, KPNB1, KRT1, KRT10, KRT14, KRT16, KRT17, KRT2, KRT5, KRT9, KTN1, LACTB, LAMA2, LAMA5, LAMB1, LAMB2, LAMC1, LAMP1, LAMP2, LAMTOR1, LAP3, LARP1, LARS1, LASP1, LDB3, LDHA, LDHB, LDLR, LETM1, LGALS1, LGALS3BP, LIMA1, LMAN1, LMAN2, LMF2, LMNA, LMNB1, LMNB2, LMO7, LMOD3, LNPEP, LONP1, LOXL2, LRP1, LRP8, LRPPRC, LRRC17, LRRC47, LRRC59, LRRFIP1, LSS, LTBP2, LYPLA1, M6PR, MACF1, MACROD1, MACROH2A1, MAGED2, MAGT1, MAMDC2, MAP1A, MAP1B, MAP2K2, MAP2K3, MAP3K19, MAP4, MAPK1, MAPK15, MAPK3, MAPRE3, MATR3, MAVS, MBOAT7, MCTS1, MCU, MDH2, ME2, METAP2, MFAP5, MFGE8, MGP, MGST1, MGST3, MICAL1, MICOS13, MIF, MIPEP, MLEC, MMAA, MMAB, MMGT1, MMP11, MMP14, MMP2, MMS19, MMUT, MOGS, MOV10, MPC2, MPDU1, MPRIP, MPV17, MRC2, MRPL10, MRPL11, MRPL13, MRPL15, MRPL16, MRPL19, MRPL2, MRPL23, MRPL28, MRPL37, MRPL38, MRPL39, MRPL4, MRPL44, MRPL46, MRPL48, MRPL49, MRPL50, MRPL55, MRPL58, MRPL9, MRPS14, MRPS18B, MRPS22, MRPS23, MRPS27, MRPS30, MRPS31, MRPS34, MRPS35, MRPS5, MRPS9, MRTO4, MSMO1, MSN, MT-ATP6, MT-ATP8, MT-CO2, MT-ND1, MTCH1, MTCH2, MTDH, MTHFD1, MTHFD1L, MTOR, MTPN, MTSS2, MTURN, MTX2, MVP, MXRA7, MYADM, MYBBP1A, MYBPH, MYH1, MYH10, MYH13, MYH2, MYH3, MYH4, MYH7, MYH8, MYH9, MYL1, MYL11, MYL2, MYL4, MYL5, MYL6, MYL6B, MYL9, MYLK, MYO18A, MYO1B, MYO1C, MYO1D, MYOF, MYOM3, NAA10, NAA15, NACA, NAGK, NAGLU, NANS, NAP1L1, NAP1L4, NARS1, NASP, NAT10, NBAS, NBEA, NCAM1, NCEH1, NCKAP1, NCLN, NCSTN, NDRG1, NDUFA10, NDUFA11, NDUFA12, NDUFA13, NDUFA2, NDUFA5, NDUFA7, NDUFA8, NDUFA9, NDUFAF4, NDUFB1, NDUFB10, NDUFB11, NDUFB2, NDUFB3, NDUFB4, NDUFB5, NDUFB6, NDUFB8, NDUFB9, NDUFS1, NDUFS2, NDUFS3, NDUFS5, NDUFS6, NDUFS7, NDUFS8, NDUFV1, NDUFV2, NEB, NES, NEXN, NFS1, NHERF1, NIBAN2, NID1, NID2, NIPSNAP2, NIPSNAP3A, NIT2, NKX2-6, NME1, NMT1, NNMT, NNT, NOL3, NONO, NOP2, NOP56, NOP58, NPC2, NPEPPS, NPM1, NPM3, NPTN, NPTX2, NQO1, NR1D2, NRDC, NSDHL, NSF, NT5C2, NT5DC3, NT5E, NUCB1, NUCB2, NUCKS1, NUCLEOLIN, NUDC, NUP155, NUP93, NUTF2, OAT, OBSCN, OBSL1, OCIAD1, OGDH, OLA1, OLFML2B, OLFML3, OPA1, OPTN, OSTC, OSTF1, OTUB1, OXCT1, OXSR1, P3H1, P4HA1, P4HA2, P4HB, PA2G4, PABPC1, PABPC4, PACSIN2, PAFAH1B1, PAFAH1B2, PAICS, PALLD, PALM2AKAP2, PARK7, PARP4, PARVA, PBDC1, PBXIP1, PC, PCBP1, PCBP2, PCCB, PCID2, PCK2, PCMT1, PCOLCE, PCYOX1, PDAP1, PDCD5, PDCD6, PDCD6IP, PDCL3, PDHA1, PDHB, PDHX, PDIA3, PDIA4, PDIA6, PDLIM3, PDLIM4, PDLIM5, PDXK, PEA15, PEF1, PELO, PELP1, PFDN4, PFDN5, PFDN6, PFKL, PFKM, PFKP, PFN1, PGAM1, PGAM5, PGD, PGK1, PGM1, PGM3, PGRMC1, PGRMC2, PHB1, PHB2, PHGDH, PHKA1, PHPT1, PICALM, PIGS, PIGT, PIGU, PIP4K2A, PITRM1, PKM, PLBD2, PLCD1, PLCD3, PLEC, PLGRKT, PLIN3, PLOD1, PLOD2, PLP2, PLTP, PLXNA1, PLXNB2, PML, PMPCA, PMPCB, PNPLA6, PNPT1, PODN, POLDIP2, PON2, POR, POSTN, PPA1, PPIA, PPIB, PPIC, PPID, PPM1F, PPM1G, PPME1, PPP1CB, PPP1R12A, PPP1R7, PPP2R1A, PPP2R2A, PPP6C, PPP6R1, PRAF2, PRDX1, PRDX2, PRDX3, PRDX4, PRDX5, PRDX6, PREPL, PRKAR1A, PRKAR2A, PRKCSH, PRKDC, PRKRA, PRMT1, PRMT5, PRORP, PROS1, PRPF19, PRPF40A, PRPF8, PRRC2C, PRSS23, PRSS3, PRUNE2, PSAP, PSMA1, PSMA2, PSMA3, PSMA4, PSMA5, PSMA6, PSMA7, PSMB1, PSMB2, PSMB3, PSMB4, PSMB5, PSMB6, PSMB7, PSMB8, PSMC1, PSMC2, PSMC3, PSMC4, PSMC5, PSMC6, PSMD1, PSMD11, PSMD12, PSMD13, PSMD14, PSMD2, PSMD3, PSMD5, PSMD6, PSMD7, PSMD8, PSME2, PTBP1, PTCD3, PTDSS2, PTGDS, PTGES2, PTGES3, PTGFRN, PTGIS, PTMA, PTMS, PTPN12, PTRH1, PTRH2, PTTG1IP, PTX3, PURA, PURB, PVR, PXDN, PYCR2, PYGB, PYGL, QSOX1, RAB10, RAB11FIP5, RAB14, RAB18, RAB1A, RAB21, RAB3GAP2, RAB5A, RAB5B, RAB5C, RAB7A, RAB8A, RAB8B, RACK1, RAD23B, RALA, RALB, RALY, RAN, RANBP1, RANBP2, RANGAP1, RAP1GDS1, RAP2C, RARRES2, RARS1, RBM28, RBM39, RBM8A, RDH11, RDH14, RDH5, RDX, REEP5, RELCH, RER1, RETREG3, RETSAT, RFTN1, RHOT2, RIC8A, RIN1, RNF121, RNF14, RNF213, RNH1, RNPEP, RO60, ROCK2, RPL10, RPL10A, RPL11, RPL12, RPL13, RPL14, RPL15, RPL17, RPL18, RPL18A, RPL19, RPL21, RPL22, RPL23, RPL24, RPL27, RPL27A, RPL28, RPL29, RPL3, RPL30, RPL32, RPL34, RPL35, RPL35A, RPL36, RPL38, RPL4, RPL5, RPL6, RPL7, RPL7A, RPL8, RPL9, RPLP1, RPLP2, RPN1, RPN2, RPS10, RPS11, RPS13, RPS14, RPS15, RPS15A, RPS16, RPS17, RPS18, RPS19, RPS2, RPS20, RPS23, RPS24, RPS25, RPS27L, RPS28, RPS29, RPS3, RPS3A, RPS4X, RPS5, RPS6, RPS7, RPS8, RPS9, RPSA, RRAS2, RRBP1, RRP12, RSL1D1, RSU1, RTCA, RTCB, RTN2, RTN4, RTRAF, RUVBL1, RUVBL2, RYR1, S100A10, S100A11, S100A16, S100A4, S100A6, SACM1L, SAMM50, SAR1A, SAR1B, SARDH, SARS2, SBDS, SBSN, SCAMP2, SCAMP3, SCARB2, SCCPDH, SCG2, SCO1, SCP2, SCRIB, SCRN1, SCUBE3, SDC2, SDC4, SDCBP, SDF2, SDHA, SDHB, SDR39U1, SEC11A, SEC13, SEC22B, SEC23A, SEC31A, SEC61A1, SEC61B, SEC61G, SEC62, SEMA3C, SERINC1, SERPINE1, SERPINE2, SERPINF1, SERPINH1, SETD7, SF3A1, SF3B1, SF3B2, SF3B3, SFN, SFPQ, SFXN1, SFXN3, SGCA, SGCB, SGCD, SGCG, SGTA, SH3BGR, SHMT2, SIGMAR1, SIRT2, SKIC2, SKIC3, SKIC8, SKP1, SLC12A2, SLC12A4, SLC16A1, SLC16A2, SLC16A3, SLC1A4, SLC1A5, SLC25A1, SLC25A10, SLC25A11, SLC25A12, SLC25A24, SLC25A3, SLC25A4, SLC25A5, SLC25A6, SLC26A6, SLC27A4, SLC2A5, SLC35F6, SLC39A14, SLC39A7, SLC3A2, SLC44A2, SLC4A7, SLC75A1, SLC7A5, SLIRP, SLK, SMURF1, SNAP23, SND1, SNRNP200, SNRNP70, SNRPD1, SNRPD2, SNRPD3, SNRPE, SNRPF, SNTB1, SNX1, SNX17, SNX3, SNX6, SOD2, SOD3, SORT1, SOS1, SPAG9, SPARC, SPARCL1, SPATS2L, SPCS2, SPCS3, SPG7, SPMAP2L, SPOCK1, SPR, SPRYD4, SPTAN1, SPTBN1, SQOR, SQSTM1, SRGN, SRI, SRL, SRM, SRP14, SRP68, SRP72, SRPRA, SRPRB, SRPX, SRPX2, SRRM2, SRRT, SRSF1, SRSF10, SRSF3, SRSF6, SRSF7, SSB, SSBP1, SSR1, SSR4, STARD9, STAT1, STAT2, STAT3, STC2, STEAP3, STEAP4, STIM1, STING1, STIP1, STOML2, STRAP, STRN3, STT3A, STT3B, STX12, STX18, STX4, STX7, SUB1, SUCLA2, SUCLG1, SUCLG2, SUGP2, SUGT1, SUN1, SUN2, SUPT16H, SURF4, SUSD2, SWAP70, SYCP3, SYNC, SYNCRIP, SYNE1, SYNJ2BP, SYNPO2, SYNPO2L, SYPL1, TAGLN, TAGLN2, TALDO1, TARDBP, TARS1, TBC1D4, TBCE, TBL2, TCP1, TECR, TEX10, TEX264, TFAM, TFG, TFRC, TGFB1I1, TGFB2, TGFBI, TGM2, TGOLN2, THBS1, THBS2, THBS4, THRAP3, THY1, TIMM13, TIMM44, TIMM50, TIMP1, TIMP2, TJP1, TLN1, TM9SF2, TM9SF3, TMCO1, TMED10, TMED2, TMED5, TMED9, TMEM109, TMEM120A, TMEM205, TMEM256, TMEM258, TMEM33, TMEM43, TMOD1, TMPO, TMT1A, TMT1B, TMX1, TMX3, TMX4, TNFAIP2, TNNC1, TNNI1, TNNT1, TNNT2, TNNT3, TNPO1, TNS1, TNXB, TOLLIP, TOM1, TOMM20, TOMM22, TOMM40, TOMM6, TOMM70, TOP2B, TOR1A, TOR1AIP1, TOR1AIP2, TP53BP1, TPI1, TPM1, TPM2, TPM3, TPM4, TPP1, TPP2, TPR, TPT1, TRA2A, TRA2B, TRAP1, TREH, TRIM16, TRIM23, TRIM28, TRIM6, TRIM72, TRIO, TRMT10C, TSFM, TSPAN14, TSPO, TST, TTN, TTYH3, TUBA1C, TUBA4A, TUBB, TUBB1, TUBB2A, TUBB2B, TUBB3, TUBB4B, TUBB6, TUBB8, TUFM, TWF1, TXLNB, TXN, TXNL1, TXNRD1, U2AF2, UACA, UAP1, UAP1L1, UBA1, UBE2H, UBE2L3, UBE2O, UBE3A, UBE3C, UBR4, UBXN4, UCHL1, UGDH, UGGT1, UGP2, UNC45B, UPF1, UQCR10, UQCRB, UQCRC1, UQCRC2, UQCRH, UQCRQ, UROD, USO1, USP14, USP47, USP5, USP7, USP9X, UTRN, UTS2, UXS1, VAMP5, VAPA, VAPB, VARS1, VASP, VAT1, VBP1, VCAN, VCL, VCP, VDAC1, VDAC2, VDAC3, VIM, VPS13D, VPS18, VPS25, VPS26C, VPS35, VTA1, VWA1, VWF, WARS1, WASF2, WASHC3, WASHC4, WASHC5, WDR1, WNK1, XIRP1, XPNPEP1, XPO1, XPOT, XRCC5, XRCC6, YARS1, YARS2, YBX1, YIPF4, YWHAB, YWHAE, YWHAG, YWHAH, YWHAQ, YWHAZ, ZC3HAV1, ZMPSTE24, ZNF428, ZNF462, ZW10, ZYX
Column: Table2.xlsx-C_MV_identifications-Gene_names
Caption: Click here for additional data file

Genes (94): ACAA1, AKR1C3, ALDH1B1, ANXA6, ATP5F1A, ATP5F1B, ATP5MF, C1R, C1S, CCAR2, CD81, CNDP2, COL15A1, COL1A1, COL1A2, COPS5, CPNE1, CYC1, DHRS7, DLAT, DPP4, EFEMP1, EMC1, EMC7, ERGIC1, ETFA, GANAB, GNAQ, GOLGA3, GPC1, GSTK1, GSTP1, HSPA4, HSPA9, HSPD1, IDH2, IDH3A, ILK, INPPL1, ITGB1, KIF5B, LAMA2, LAMB1, LAMB2, LAMC1, LGALS3BP, LRP1, LRRC59, MAMDC2, MAP2K3, MOGS, NCEH1, NCLN, NDUFA13, NOP56, OLFML3, PAFAH1B1, PBXIP1, PDHB, POR, PSMD12, PSMD5, RAB3GAP2, RAP2C, RETSAT, RPL14, RPS9, SCCPDH, SCRN1, SKP1, SLC25A24, SLC25A3, SRGN, SRPX2, SSR4, STOML2, STRAP, SUCLG1, SUGP2, TAGLN2, TARDBP, TBXT, TNXB, TOMM70, TPP1, TUFM, UGDH, UQCRC1, UQCRC2, UTRN, VCAN, VDAC3, YARS1, YWHAE
Column: Table2.xlsx-D_MV_differences-Gene_names
Caption: Click here for additional data file

Genes (23): C1R, C1S, COL1A1, COL1A2, CYC1, DLAT, GNAQ, GOLGA3, LAMA2, LAMB1, LAMC1, LGALS3BP, MAMDC2, MAP2K3, MOGS, NCLN, RAP2C, RETSAT, SKP1, SRPX2, SUCLG1, TOMM70, VCAN
Column: fphys-14-1143966.nxml--Protein
Caption: using IPA. A total of 31 target proteins of the selected miRs were identified (**Table 4**)  Matches between significantly changed miRs and target proteins in exosomes after EPSGANABS100A7CLSTN1COL6A1VCLPVRSYNPO2TFRCWARSPLECEEF2SEMA7AMAP4RPS15ASND1ZYXCNDP2MAP1ARNH1SERPING1CSF1DESGSNBMP1FAM129BAPOESDF4PLOD3ITGBL1AARS

Genes (30): AARS1, APOE, BMP1, CLSTN1, CNDP2, COL6A1, CSF1, DES, EEF2, GANAB, GSN, ITGBL1, MAP1A, MAP4, NIBAN2, PLEC, PLOD3, PVR, RNH1, RPS15A, S100A7, SDF4, SEMA7A, SERPING1, SND1, SYNPO2, TFRC, VCL, WARS1, ZYX
Column: fphys-14-1143966.nxml--Gene_names

Paper: PMC10098097
